Paper: PMC13587011
Gene lists read by software from the paper's tables and supplementary files (Rummagene). Names were converted to human gene symbols, whatever the organism studied; row order is not kept.

Column: v1.xml-Table_1-Target_antigen
Genes (5): TNFRSF17 CD19 TACSTD2 CD22 GPC3
